Paper: PMC12216989
Gene lists read by software from the paper's tables and supplementary files (Rummagene). Names were converted to human gene symbols, whatever the organism studied; row order is not kept.

Column: 41467_2025_60958_MOESM1_ESM.pdf-0-Gene
Genes (7): COL12A1, GAPDH, GZMB, IDO1, IDO2, IFNG, LAG3

Column: 41467_2025_60958_MOESM1_ESM.pdf-1-TDO2
Genes (18): BHLHE22, HOXB4, HOXC4, HOXD4, IDO1, IDO2, IKZF2, KLF1, KLF4, NFATC3, RBPJ, SOX10, SOX8, SOX9, SP1, SP5, TDO2, ZNF263

Column: 41467_2025_60958_MOESM1_ESM.pdf-2-KLF1
Genes (11): BHLHE22, HOXB4, HOXC4, HOXD4, IKZF2, KLF4, NFATC3, RBPJ, SP1, SP5, ZNF263

Column: 41467_2025_60958_MOESM4_ESM.xlsx-Figure_3e-gene
Genes (215): AANAT, ACP3, ACSL6, ACTRT3, ACVRL1, ADAMTS15, ADHFE1, ALPK2, ALPL, ANK1, ANKK1, ANKRD1, AOC1, AP3B2, ARID5B, ARK2C, ARMH4, ASNS, AURKC, AVPR2, B3GALT1, BCAT1, BST1, BTBD19, C19orf38, CACNA1G, CACNA2D4, CALHM3, CAPN6, CARMIL3, CCBE1, CCDC28B, CCDC7, CCND2, CD19, CD82, CELA2B, CELF3, CHAD, CHST1, CIBAR2, CLDN1, CNIH2, CNTNAP2, COL12A1, COL21A1, CORO1A, COX6B2, CPNE5, CPXM1, CREB3L1, CREB3L3, CRISPLD2, CSRNP1, CSTA, CYP1A1, CYP2C9, CYP4F12, CYP4F2, DDIT3, DDIT4, DES, DHRS2, DLL4, DMGDH, DMRT1, DOCK11, DRC2, DUOXA1, DUOXA2, DYNLT2, DYNLT4, EFHD1, EFR3B, ELAPOR1, EMILIN1, ENTPD8, F5, FAM13B, FASN, FAT2, FAT4, FERMT1, FGFBP1, FLNC, FOLR1, FRY, FRZB, FXYD6, GAL3ST1, GAL3ST3, GCNT3, GNAT2, GPR179, GPR61, GRHL3, GRIK4, H4C5, HES7, HKDC1, HS6ST3, HSPA1L, IFI6, IFRD1, IL12RB2, IL21R, INPP5D, INSIG1, ISM1, ITGA2B, ITGAX, KIF12, KLHL30, KLKB1, KLRG2, KRCC1, KRT13, KRT20, KRTAP2-3, LIPG, LRRC15, LRRC71, LSS, MAFB, MANSC4, MCMDC2, MDH1B, MEX3B, MNS1, MT1E, MT1G, MT1X, NABP1, NCAM1, NEDD9, NEURL1, NFASC, NOG, NOVA2, NPHS1, NPIPB13, NPTX2, NRP1, NT5E, OLFML3, OR7D2, P2RX7, PALM3, PCSK9, PDE1A, PDE4B, PECAM1, PKD1L2, PLEKHS1, PLP1, PLPPR4, PLXNA2, PPP1R1B, PSAPL1, PTCHD4, PTGDS, PTPN7, RAB3A, RASA4, RBKS, RGS9, RTN1, S100A2, S100A5, SCT, SERPINA10, SGK1, SIGLEC10, SIX2, SLC16A6, SLC22A14, SLC2A3, SLC4A9, SLC5A5, SLC7A11, SLIT1, SLPI, SNORC, SPARC, SPATA17, SPATA31H1, SSC4D, STAT5A, SUN3, SUSD2, SYNDIG1L, SYTL5, TBX21, TCP10L, TEKT5, TENT5B, TGFBI, TMEM236, TMEM88, TMT1A, TP53AIP1, TRANK1, TRPV4, TTC34, UPP1, VANGL2, VSIR, WASHC3, WFDC3, ZBTB18, ZBTB7C, ZCCHC12, ZFAND2A, ZFP36, ZNF804A

Column: 41467_2025_60958_MOESM4_ESM.xlsx-Figure_3g-Downregulated_Genes_in_Caffeine_treatment_groups
Genes (157): AANAT, ACP3, ACSL6, ACVRL1, ADAMTS15, ALPK2, ALPL, ANK1, ANKK1, ANKRD1, AOC1, AP3B2, ARID5B, ARK2C, ARMH4, AURKC, B3GALT1, BCAT1, BTBD19, CACNA1G, CALHM3, CAPN6, CARMIL3, CCBE1, CCDC28B, CCND2, CD19, CD82, CELA2B, CELF3, CHAD, CHST1, CIBAR2, CLDN1, CNIH2, CNTNAP2, COL12A1, COL21A1, CORO1A, COX6B2, CPNE5, CPXM1, CREB3L1, CREB3L3, CRISPLD2, CSRNP1, CYP1A1, CYP2C9, CYP4F12, CYP4F2, DDIT4, DES, DLL4, DMRT1, DOCK11, DRC2, DUOXA1, DUOXA2, DYNLT4, EFHD1, EFR3B, ELAPOR1, ENTPD8, F5, FASN, FAT2, FAT4, FGFBP1, FLNC, FOLR1, FRY, FRZB, FXYD6, GAL3ST1, GAL3ST3, GNAT2, GRIK4, HES7, HKDC1, HS6ST3, IFI6, IL12RB2, IL21R, INPP5D, INSIG1, ITGA2B, ITGAX, KIF12, KLHL30, KLRG2, KRT20, KRTAP2-3, LIPG, LRRC15, LRRC71, LSS, MAFB, MEX3B, NCAM1, NEDD9, NEURL1, NFASC, NOG, NOVA2, NPHS1, NPIPB13, OLFML3, OR7D2, P2RX7, PALM3, PCSK9, PDE1A, PECAM1, PKD1L2, PLEKHS1, PLPPR4, PLXNA2, PPP1R1B, PSAPL1, PTCHD4, PTGDS, PTPN7, RAB3A, RASA4, RGS9, RTN1, S100A5, SCT, SERPINA10, SIX2, SLC22A14, SLC2A3, SLC4A9, SLC5A5, SLIT1, SNORC, SPARC, SSC4D, STAT5A, SUN3, SUSD2, SYNDIG1L, TBX21, TEKT5, TENT5B, TMEM236, TMEM88, TMT1A, TP53AIP1, TRANK1, TRPV4, VANGL2, VSIR, ZBTB18, ZBTB7C, ZCCHC12, ZFP36

Column: 41467_2025_60958_MOESM4_ESM.xlsx-Figure_3g-Upregulated_in_the_tumor_tissues_in_TCGA
Genes (1182): AARS1, ABCC1, ABCC10, ABCC2, ABLIM2, ACAN, ACBD7, ACD, ACSL6, ACTR3B, ACTR5, ADA, ADAM12, ADAM8, ADAMTS12, ADAMTS14, ADAMTS2, ADAMTS4, ADAMTSL5, ADAT2, ADCK5, ADCY3, ADGRG1, ADM2, ADRA2C, ADRM1, AEN, AFMID, AGAP3, AGMAT, AGRN, AGT, AGTRAP, AHCY, AJUBA, ALDH3B2, ALDH4A1, ALDOB, ALG3, ALKAL1, ALKBH2, AMH, AMPD2, ANKRD13B, ANKS6, ANKZF1, ANLN, ANO9, ANOS1, ANXA3, AP1G2, AP1S1, AP1S3, APLN, APMAP, APOBEC1, AQP9, AREG, ARFGAP1, ARG2, ARHGAP39, ARHGAP4, ARHGEF19, ARHGEF39, ARID3A, ARRDC1, ASB9, ASCL2, ASCL5, ASF1B, ASGR1, ASIC1, ASPHD1, ASPM, ATAD2, ATAD3A, ATAD3B, ATAT1, ATG9B, ATIC, ATP11A, ATP6V1C2, ATP6V1F, AUNIP, AURKA, AURKB, AXIN2, AZGP1, B3GALT6, B4GALNT4, BACE2, BATF, BBC3, BBLN, BCL2L1, BCL2L12, BGN, BICDL1, BIRC5, BLACAT1, BMAL2, BMP4, BMP7, BOP1, BRAT1, BRCA2, BTBD16, BUB1, BUB1B, BYSL, C1orf159, C2, C2CD4A, C2CD4B, C2orf15, C4BPA, C4BPB, C6orf15, CA9, CAD, CADPS, CAPN10, CAPN12, CARD14, CBFB, CBX2, CBX4, CBX8, CCDC137, CCDC78, CCDC85B, CCDC86, CCDC88B, CCL20, CCL24, CCN4, CCN6, CCNB1, CCND1, CCNE1, CCNF, CCNI2, CCNL2, CCNO, CCNP, CCT3, CCT6A, CD44, CDC20, CDC25A, CDC25B, CDC25C, CDC45, CDC6, CDCA3, CDCA4, CDCA5, CDCA7, CDCA8, CDH24, CDH3, CDK1, CDK10, CDK2, CDK4, CDK5, CDK5RAP1, CDK5RAP3, CDKN2A, CDR2L, CDT1, CEACAM6, CEBPB, CEL, CELSR1, CELSR3, CEMIP, CENPA, CENPF, CENPH, CENPI, CENPN, CEP250, CEP55, CEP72, CFAP263, CFAP92, CFB, CGREF1, CHAC1, CHAF1B, CHD7, CHI3L1, CHMP4C, CHPF, CHST4, CHTF18, CIMAP1B, CIMIP2C, CKAP2, CKAP2L, CKMT2, CKS2, CLCN4, CLDN1, CLDN2, CLDN9, CLEC5A, CMSS1, CMTM7, CMTM8, CNN2, CNPY2, COL10A1, COL11A1, COL12A1, COL1A1, COL1A2, COL27A1, COL4A1, COL5A1, COL5A2, COL5A3, COL7A1, COL9A3, COLGALT1, COMP, COMT, COXFA4L2, CPLX1, CPNE1, CPNE7, CPSF1, CPSF4, CPXM1, CRIPTO, CRLS1, CSE1L, CSF2, CSNK1E, CST1, CST2, CST4, CTHRC1, CTSV, CTU1, CTU2, CXCL1, CXCL10, CXCL11, CXCL2, CXCL3, CXCL5, CXCL8, CXCL9, CYP27B1, CYP2B6, CYP2S1, CYP4F3, CYP4X1, CYSRT1, DACH1, DBF4B, DBNDD1, DCAF13, DCAF15, DDIAS, DDIT4, DDN, DDX11, DDX21, DDX27, DDX31, DDX39A, DDX56, DEFA5, DEFA6, DGAT2, DHCR7, DHDH, DHPS, DHX34, DHX37, DIAPH3, DIO2, DKC1, DKK4, DNAAF11, DNAAF5, DNMT1, DNMT3B, DOCK6, DPEP1, DPH2, DPM2, DPP7, DSC3, DSCC1, DSG3, DSN1, DTL, DTNB, DTX2, DTYMK, DUOXA2, DUS1L, DUS3L, DUSP14, DUSP2, DUSP4, DXO, E2F1, E2F5, E2F7, EBPL, ECT2, EDAR, EDNRA, EEF1AKMT4, EFNA3, EGFL6, EHMT2, EIF2S2, EIF3B, EIF4EBP1, EIF6, EME1, EME2, ENC1, ENGASE, ENO1, ENTR1, EPHA1, EPHB2, EPHB3, EPHB4, EPHX4, EPOP, EPSTI1, EPYC, ERCC6L, ERICH2, ERP27, ESM1, ESPL1, ETV4, ETV7, EVA1A, EVPL, EVX1, EXO1, EXOSC2, EXOSC4, EXOSC5, EXOSC7, EZH2, F12, FAAH2, FABP6, FAM110A, FAM174C, FAM241B, FAM24B, FAM3B, FAM89A, FANCA, FANCI, FAP, FARSA, FASN, FASTKD4, FBL, FBXL6, FBXL8, FBXO2, FBXO41, FCGR3A, FCHO1, FERMT1, FEZF1, FGF18, FGF19, FGFR4, FGFRL1, FGGY, FJX1, FKBP10, FLVCR1, FNDC10, FOLR1, FOSL1, FOXM1, FOXP4, FOXQ1, FOXS1, FPGS, FSCN1, FSTL3, FTSJ1, FUT1, FXYD5, GABRE, GABRP, GALK1, GALNT6, GARIN5A, GARS1, GART, GATD1, GDF15, GDPD5, GFUS, GGCT, GINS1, GIT1, GJB4, GJB5, GLA, GLYCTK, GNA15, GNB1L, GNL3, GNL3L, GNPDA1, GOLGA7B, GOLT1A, GPR143, GPR157, GPR35, GPR4, GPT2, GPX2, GRAMD1A, GRAMD2A, GRB7, GRHL1, GRHL3, GRIN2D, GRINA, GRM8, GSDMA, GSTP1, GTF2IRD1, GTF3A, GTPBP3, GTSE1, GZMB, H2AC25, H2AX, HAGHL, HAPLN3, HAS3, HAUS5, HELLS, HELZ2, HES4, HES6, HGH1, HILPDA, HJURP, HKDC1, HM13, HMGA1, HMGB3, HNF1A, HOMER1, HOXA9, HOXB6, HOXB8, HOXB9, HROB, HS6ST2, HSD3B7, HSF4, HSP90AB1, HSPA6, HSPBP1, HSPD1, HSPE1, HSPH1, HTR1D, IARS1, IBSP, ICA1, IDUA, IER3, IER5L, IFI6, IFITM1, IFITM2, IFITM3, IFRD2, IFT56, IGFBP2, IGFL4, IGSF23, IL11, IL1RN, IL20RA, IL23A, IMPDH1, IMPDH2, INHBA, INHBB, INPP5D, INTS13, IQANK1, IQGAP3, IRAK1, IRAK2, IRX2, ITGA11, ITGA2, JADE3, JAG2, JPH1, KAT2A, KCNH8, KCNJ11, KCNN4, KCNQ1, KCTD14, KHDC4, KHK, KIAA1549, KIF12, KIF14, KIF18A, KIF18B, KIF20A, KIF21B, KIF23, KIF26B, KIF2C, KIF4A, KIFC1, KIFC2, KISS1, KLHL17, KLHL35, KLK10, KLK11, KLK12, KLK6, KLK7, KLK8, KNTC1, KPNA2, KREMEN2, KRT16, KRT17, KRT18, KRT23, KRT6A, KRT6B, KRT7, KRT75, KRT80, KRTAP5-1, KRTCAP2, LAGE3, LAPTM4B, LARGE2, LCN12, LCN2, LDLRAD3, LEF1, LEMD1, LFNG, LGR5, LGR6, LHFPL7, LIF, LIG1, LIME1, LIMK1, LIPG, LMNB2, LMTK3, LOXL2, LPAR2, LPIN3, LRATD2, LRFN4, LRP8, LRRC15, LRRC36, LRRC61, LSM7, LTB4R, LY6E, LY6G6C, LY6G6D, LY6G6F-LY6G6D, LYAR, LZTS1, LZTS3, MACC1, MACROD1, MAD2L1, MAD2L2, MAGEB17, MANEAL, MAPK15, MARCHF9, MAT1A, MATCAP1, MCIDAS, MCM10, MCM2, MCM3, MCM4, MCM7, MDFI, MELK, MELTF, MEST, MET, METTL1, METTL26, METTL27, MEX3A, MEX3D, MFAP2, MFSD12, MIIP, MKI67, MLXIPL, MMP1, MMP10, MMP11, MMP12, MMP13, MMP14, MMP3, MMP7, MMP9, MOCOS, MOGS, MORC4, MRGBP, MRM1, MROH6, MRPL17, MRPL2, MRPL4, MRPS2, MSLN, MST1, MSX1, MSX2, MTFR2, MTG2, MTHFD1L, MTHFD2, MYADML2, MYBBP1A, MYBL2, MYC, MYCN, MYEOV, MYOM3, MZT2A, NAA10, NACA2, NANOS3, NAT10, NAT9, NBEAL2, NCAPG, NCAPG2, NCAPH, NDUFA13, NEBL, NECTIN4, NEK2, NELFCD, NFE2L3, NICOL1, NKD1, NKD2, NKRF, NLE1, NMB, NME1, NME2, NMU, NOB1, NOC4L, NOL6, NOLC1, NOP14, NOP16, NOP56, NOTCH3, NOTUM, NPEPL1, NPM3, NPRL3, NPSR1, NPW, NQO1, NR0B2, NR1D1, NR2C2AP, NSMF, NSUN5, NT5DC2, NTHL1, NTMT1, NUDT14, NUF2, NUFIP1, NUP210, NUP62CL, NUTF2, NXPH4, NXT1, OAS3, OGFR, OGT, OLFM4, OLR1, OR2I1, ORC6, OSBPL3, OSM, OTUB2, OTX1, OVGP1, P3H1, PABPC1, PABPC1L, PABPN1, PACC1, PAFAH1B3, PAICS, PALD1, PALM3, PAM16, PAQR4, PAXX, PBX4, PCBP1, PCED1A, PCSK9, PDCD11, PDCD2L, PDF, PDIA4, PDPN, PDRG1, PDX1, PDZK1IP1, PEMT, PERP, PF4, PFDN2, PGAM5, PGF, PGGHG, PGP, PHGDH, PHLDA1, PHLDA2, PIF1, PILRB, PITX1, PITX2, PIWIL1, PKMYT1, PKP1, PKP3, PLA2G3, PLAGL2, PLAU, PLCB4, PLCG1, PLEK2, PLEKHG4, PLEKHG5, PLEKHN1, PLEKHS1, PLK1, PLOD3, PLPP2, PLXNA1, PLXNA3, PMAIP1, PMEPA1, PML, PNPO, PODNL1, PODXL2, POLD1, POLD2, POLM, POLR1B, POLR1C, POLR1G, POLR2I, POP1, POU5F1B, PPA1, PPAT, PPBP, PPM1H, PPP1R13L, PPP1R14B, PPP1R35, PPP2R3B, PPRC1, PRAME, PRAP1, PRDX4, PRELID3A, PRICKLE3, PRKDC, PRMT1, PROSER1, PROX1, PRR11, PRR22, PRR36, PRR7, PRSS2, PRSS22, PRSS33, PSAT1, PSMA7, PSMB9, PSMG3, PSPH, PSRC1, PTK7, PTP4A3, PTTG1, PUM3, PUS1, PUS7, PUSL1, PVR, PYCR1, PYCR3, QSOX2, QTGAL, R3HDML, RAB15, RAB36, RAB5IF, RAD54L, RAE1, RAET1L, RANGAP1, RASSF10, RBBP8NL, RBCK1, RBM28, RCC1, RCL1, RCN1, RCN3, RCOR2, RECQL4, REEP6, REG1A, REG1B, REG3A, RELL2, REX1BD, RFC3, RFWD3, RGS16, RHBDF2, RHBDL1, RHEBL1, RHPN1, RIN1, RIPK2, RIPPLY3, RNF183, RNF208, RNF43, RPIA, RPL22L1, RPL28, RPL36A, RPN2, RPP25, RPP40, RPS10, RPS15, RPS17, RPS2, RPS21, RPS6KL1, RPUSD1, RRM2, RRP1, RRP12, RRP9, RRS1, RTKN, RTL10, RUBCNL, RUNX1, RUVBL1, RUVBL2, S100A11, S100A2, S100P, SAA2, SACK1H, SALL4, SAMD10, SAPCD2, SAXO5, SBNO2, SCAND1, SCARB1, SCD, SCML1, SCRIB, SEC14L2, SELENOH, SERPINA4, SERPINB5, SERPINE1, SERPINF2, SERPINH1, SEZ6L2, SF3B3, SFRP4, SFTA2, SFXN3, SH2D2A, SHB, SHCBP1, SHH, SHISA2, SHMT2, SHROOM4, SIGMAR1, SIM2, SKA3, SKAP1, SLC11A1, SLC11A2, SLC12A2, SLC12A8, SLC12A9, SLC13A3, SLC17A9, SLC19A1, SLC1A5, SLC22A11, SLC22A3, SLC25A10, SLC25A15, SLC25A22, SLC25A29, SLC25A39, SLC29A2, SLC2A1, SLC33A2, SLC35D3, SLC35E4, SLC38A5, SLC39A10, SLC39A4, SLC3A2, SLC4A11, SLC52A2, SLC5A1, SLC5A6, SLC6A20, SLC6A6, SLC75A1, SLC7A1, SLC7A11, SLC7A5, SLC7A6, SLCO1B3, SLCO4A1, SMKR1, SMOX, SMYD5, SNAI1, SNAPC4, SND1, SNRNP70, SNRPB, SNRPF, SNTB1, SOCS1, SORD, SOX14, SOX4, SOX9, SP5, SP6, SPATA25, SPATA33, SPC24, SPDYC, SPHK1, SPINDOC, SPNS2, SPNS3, SPON2, SPP1, SPRR1A, SPRR1B, SPRY4, SPTBN2, SPTBN5, SQLE, SRM, SRMS, SRPX2, SSBP4, SSTR5, STC1, STC2, STIL, STK31, STRA6, STRIP2, STX16, STX1A, STYXL2, SULT2B1, SUV39H1, SYT7, TACC3, TACSTD2, TAF1D, TAP1, TARBP1, TBC1D16, TBX3, TCF3, TCF7, TCN1, TCOF1, TEAD4, TEDC2, TELO2, TESC, TFAP4, TFR2, TG, TGFBI, TGIF1, TGIF2, THBS2, THEM6, THOC6, THOP1, TICRR, TIMP1, TKT, TLCD1, TLX1, TMEM132A, TMEM139, TMEM147, TMEM158, TMEM160, TMEM161A, TMEM201, TMEM255B, TMEM41A, TMEM52, TMEM63A, TMEM74B, TMEM97, TMPRSS13, TMPRSS3, TNFRSF10B, TNFRSF12A, TNFRSF4, TNFSF15, TNFSF9, TNNT1, TNS4, TOMM34, TONSL, TOP1MT, TOP2A, TPX2, TRABD, TRAF2, TRAF5, TRAIP, TRAP1, TRIB3, TRIM27, TRIM28, TRIM29, TRIM65, TRIP13, TRMT1, TRMT2A, TROAP, TRPM2, TSEN2, TSEN54, TSNARE1, TTI1, TTK, TTLL4, TTYH3, TUT1, TWNK, TYMP, UBE2C, UBE2S, UBE2T, UBXN11, UCHL3, UCKL1, UCN, UHRF1, ULBP2, ULBP3, UNC5CL, UNC93A, URB1, URB2, UTP14A, UTP4, VARS1, VEGFA, VENTX, VSNL1, VWA2, WDR18, WDR4, WDR62, WDR72, WDR74, WDR77, WDR90, WNT11, WNT2, WNT3, WNT5A, XKRX, XPNPEP3, XPO5, XPOT, XRCC2, YARS1, YDJC, YTHDF1, ZBTB12, ZBTB9, ZC3H12A, ZC3HAV1L, ZDHHC9, ZFPM1, ZIC2, ZMIZ2, ZMYND19, ZNF121, ZNF205, ZNF239, ZNF316, ZNF511, ZNF579, ZNF598, ZNF692, ZNF696, ZNF697, ZNF703, ZNF74, ZNF783, ZNHIT2, ZNRF3, ZP3, ZSWIM4

Column: 41467_2025_60958_MOESM4_ESM.xlsx-Figure_3g-Expression_corralates_with_survival
Genes (885): AADAT, ABCA7, ABCB10, ABCD3, ABHD1, ABHD18, ABHD4, ABHD6, ABHD8, ACADSB, ACAT2, ACOX1, ACSL6, ACTC1, ACTG1, ACTR8, ADAM11, ADAM8, ADAM9, ADAMTS13, ADAMTSL4, ADAP1, ADM5, AGA, AGAP9, AGGF1, AGMAT, AHCYL1, AIP, AKAP5, ALDOB, ALG1, ALG14, ALG6, ALOX12, ALPP, AMD1, ANGPTL4, ANKRD24, ANKRD28, ANKRD53, ANKZF1, ANO10, ANXA3, AOC3, AP2B1, AP3B1, APC2, ARFIP1, ARHGAP26, ARHGAP4, ARHGEF25, ARL4C, ARL6IP4, ARL8A, ARRDC1, ARSL, ART5, ARV1, ASAH1, ASB6, ASCC3, ASIC3, ATAD5, ATG4C, ATG7, ATOH1, ATP10B, ATP2A1, ATP5PB, ATP5PD, ATP6AP1, ATPSCKMT, AUNIP, AVPR2, B3GNT6, BATF, BBS7, BCAM, BCAS2, BCL10, BCL6, BEND3, BGLAP, BMP2K, BOD1, BOK, BRCA1, BRCA2, BRIP1, BTBD19, C1QTNF4, C1orf35, C3orf38, C4orf46, CAAP1, CACNA1F, CADM3, CALML6, CAMTA1, CANX, CAPN7, CATSPERB, CBLN2, CBR4, CCAR2, CCDC134, CCDC149, CCDC159, CCDC25, CCDC47, CCDC68, CCDC78, CCL22, CCNA1, CCNA2, CCNC, CCNF, CCNG1, CCNJL, CCRL2, CCT6B, CD1A, CD1B, CDC25C, CDC27, CDC42SE2, CDC45, CDC6, CDH1, CDK5R2, CDK9, CDKN1B, CDKN2A, CDS1, CEACAM5, CEBPG, CEBPZ, CENPO, CENPW, CEP20, CGNL1, CHAC2, CHCHD4, CHDH, CHEK1, CHMP2B, CHST13, CIBAR1, CILP2, CIMIP5, CISD2, CISH, CKMT2, CLCA1, CLCC1, CLCN3, CLEC18B, CLINT1, CLK2, CLK3, CLMB, CLTC, CMC1, CNIH2, CNN1, CNOT1, CNOT6, CNOT7, CNPY3, COA7, COG2, COIL, COL12A1, COL6A5, COMP, COPS4, COQ2, CORO6, COX11, COX4I2, CPD, CPT2, CRACR2B, CRIP2, CRLF1, CRTC2, CRYAB, CRYBA4, CSNK1G3, CSRP2, CSTF3, CTF1, CTSD, CTTNBP2NL, CUL7, CXADR, CYB5R4, CYB5R5, CYP19A1, DAPK1, DBP, DCAF7, DCLRE1B, DCP1A, DCPH1, DCTN4, DDAH1, DDX20, DDX46, DENND6A, DENND6B, DEPDC1, DEPDC1B, DHFR, DHRS7, DHX15, DHX40, DIPK1B, DLAT, DLG4, DMC1, DNAAF11, DNAI4, DNASE1L2, DPP7, DPY19L1, DRD4, DTNA, DTWD2, DTX1, DUSP16, DUSP18, E2F2, EARS2, ECHDC1, EDEM1, EEF2KMT, EEIG2, EFTUD2, EGFL7, EGR4, EI24, EIF2B3, EIF3L, EIF4A3, ELFN1, ELOVL6, ELP6, EMP2, ENDOV, ENO2, ENO3, EPB41L2, EPHB2, EPHX4, EPO, EPOR, ERAP1, ERCC4, ERFE, ERFL, ERI1, ERI2, ERLIN2, ERMAP, ESCO2, ETF1, EXOC3L4, EXOG, F2RL1, F2RL2, FABP4, FAHD1, FAM110D, FAM111B, FAM135A, FAM13B, FAM151B, FAM167A, FAM219B, FAM228A, FAR2, FARS2, FASTK, FASTKD2, FBXO15, FBXO25, FBXO7, FCRLB, FDFT1, FIG4, FJX1, FKBP8, FNDC5, FOCAD, FOXD1, FSTL3, FUBP1, FUT4, FZD3, GAB1, GABRD, GALNT3, GALNT7, GBGT1, GCDH, GCLM, GDE1, GDI1, GEMIN5, GINS4, GIPC2, GJB6, GK5, GLCE, GLDN, GLMN, GLP2R, GLYATL1, GLYATL2, GNAT2, GNG12, GNL3, GOLPH3L, GP6, GPC1, GPD1L, GPRIN3, GPSM2, GPX3, GRIK5, GRIN3B, GRPEL2, GRSF1, GSPT1, GSR, GSTCD, HACL1, HAMP, HARS2, HCN2, HDAC3, HDC, HDHD5, HENMT1, HEPACAM2, HIGD1A, HMGCR, HMGN2, HNRNPAB, HNRNPH1, HOMER3, HOOK1, HOXB4, HOXC4, HOXC6, HOXC8, HOXC9, HOXD12, HOXD13, HOXD3, HOXD4, HOXD9, HS2ST1, HS3ST2, HSD3B7, HSPA1A, HSPA8, HSPA9, HSPB1, HSPB7, HYAL1, ICOS, IDE, IDUA, IFITM10, IFNGR1, IL13RA2, IL17RB, INAFM1, INHBB, INSC, INSL3, INTS10, INTS12, INTS9, IP6K3, IPO11, IRF2BPL, ISYNA1, ITGA7, ITGB1BP2, ITLN1, JDP2, JPT2, KAZALD1, KBTBD11, KCNC3, KCND1, KCNH3, KCNIP3, KCNJ14, KCNMB3, KCNQ2, KCTD20, KDM1A, KDM1B, KIAA0825, KIF15, KIF2A, KIF3B, KIF9, KLF3, KLK12, KPNA2, KRTAP5-1, KTI12, KYAT3, LAMC3, LARS2, LBX2, LCAT, LCORL, LEFTY2, LEP, LEPROTL1, LIMK1, LMNTD2, LONRF1, LPCAT2, LRCH4, LRFN1, LRPPRC, LRRC2, LRRC40, LRRC4C, LRRC59, LRRC8D, LTBP3, LYSMD3, LZTS2, MACIR, MACROH2A1, MAD2L1, MAFA, MAN2A1, MANEA, MAP7, MAPK1, MAPK12, MAPK9, MAPKAPK5, MARVELD1, MAT2B, MC1R, MCCC2, MED18, MEF2B, METTL25B, METTL27, METTL9, MFHAS1, MICALL2, MID2, MIEF1, MIER1, MIPEP, MMAA, MMD, MMP10, MMP3, MOB3B, MPC1, MPP2, MRPL16, MRPL37, MRPL58, MRS2, MSH3, MTMR4, MTNAP1, MTUS1, MUC12, MYB, MYCBP, MYO1D, MYRIP, NAMPT, NAT1, NAT2, NBN, NCAPG, NCKAP5L, NDC1, NEK4, NEK8, NFE2L3, NFKB2, NFXL1, NGLY1, NHP2, NIPAL1, NKAIN4, NLGN1, NME6, NMNAT1, NOA1, NOL11, NOP14, NOS2, NPAS1, NPC2, NPDC1, NPEPPS, NPIPB11, NR1H2, NRDC, NRG1, NSF, NTN5, NUDCD2, NUDT21, NUDT6, NUMBL, NUP54, NUP85, NXPE2, NXPE4, NXPH4, OLFM2, OR2AG2, ORAI3, ORC1, OSR1, OTUB2, OXNAD1, P4HA1, PACRGL, PAICS, PALB2, PANK3, PAQR6, PARM1, PARP10, PARPBP, PARS2, PAXX, PBK, PCBP3, PCED1A, PCGF1, PCMT1, PCOLCE2, PDCD6IP, PDE12, PDE4C, PDGFRA, PDPK1, PDSS1, PDSS2, PDXDC1, PEX7, PFKFB1, PFN2, PGM2, PGM5, PHACTR4, PI4K2A, PI4K2B, PIGF, PIGN, PIGW, PIP5KL1, PKP2, PLA1A, PLAAT5, PLAG1, PLCB4, PLCH2, PLEC, PLK4, PLPPR2, PLXNB3, PMM2, PNPLA4, POC1A, POFUT2, POLA1, POLR2B, PON3, POP1, POU6F1, PPA2, PPARGC1B, PPFIA4, PPIL1, PPP1R14A, PPP1R14C, PPP1R3F, PPP1R8, PRKAR2A, PRKRIP1, PRMT3, PROCA1, PRPF38A, PRPS2, PRPSAP1, PRR11, PRRT1, PSMA5, PSMB2, PSMD12, PSME3, PSRC1, PTH1R, PTPN14, PTPN6, PTPRU, PUDP, PUS7L, PXDC1, QRFP, QRSL1, RAB11FIP1, RAB11FIP4, RAB17, RAB3A, RAB3IL1, RABL2B, RAD50, RAMP1, RANBP1, RARS1, RASA4B, RBL1, RBM3, RBM7, RBP7, RBSN, RCHY1, REEP2, RETNLB, REXO2, RFC1, RFFL, RFT1, RFX1, RGS19, RHBDD2, RIMKLB, RIMS3, RIOX2, RIPOR1, RMI1, RNF112, RNF141, RNF215, RNFT1, RPGRIP1L, RPL3L, RPP14, RPS6KA5, RPUSD4, RRM1, RSPH14, RTL8C, RUBCNL, RYR2, S1PR3, SACM1L, SALL1, SANBR, SAXO4, SAYSD1, SCGB2A1, SCP2, SDHC, SDR42E1, SEL1L3, SENP8, SEPTIN5, SERPINA1, SEZ6L2, SFPQ, SGO1, SH2D4A, SH3D19, SH3RF2, SHC2, SHLD2, SHPRH, SHQ1, SHROOM3, SIMC1, SIPA1, SKIC3, SKOR1, SLC10A7, SLC16A8, SLC25A24, SLC29A4, SLC2A3, SLC2A6, SLC30A9, SLC39A13, SLC39A14, SLC39A8, SLC44A3, SLC46A2, SLC4A7, SLCO4C1, SLITRK2, SMAP1, SMARCD3, SMIM33, SMIM45, SMPDL3A, SNAI1, SNX7, SORT1, SOWAHA, SPCS1, SPINK4, SPTBN4, SRBD1, SRP72, SRPX, SRSF1, SRSF3, SSX2IP, ST7L, ST8SIA6, STKLD1, STT3B, STX1B, STXBP4, STXBP5, SUCLG2, SURF2, SYAP1, SYCE2, SYNGR3, SYT1, SYTL2, TAF1B, TAF9, TAMM41, TBC1D14, TBC1D17, TBC1D8, TBX19, TCAIM, TCEANC2, TCF20, TEFM, TEX11, TEX2, TFB1M, TFB2M, THAP12, THBS3, THOC7, TIGD2, TIGD6, TIMM10B, TIMP1, TLE6, TLX2, TMED5, TMEM165, TMEM186, TMEM191C, TMEM240, TMEM270, TMEM59L, TMEM86B, TMEM88, TMEM98, TMSB4X, TMUB1, TNFRSF11A, TNFRSF19, TNK2, TNKS, TNNT1, TOM1L1, TOMM22, TOP2A, TPM2, TPMT, TRA2B, TRAP1, TRIM2, TRIM37, TRIP10, TRIP6, TRMT61B, TRNT1, TRPM5, TSPEAR, TTC12, TTC16, TTC27, TTC38, TTYH3, TUBA1C, TUBB1, UBA2, UBA3, UBE2D2, UBE2J1, UBE2K, UBE2L5, UBE3D, UBE4A, UBP1, UBTD1, UBTD2, UGT2B7, ULK3, ULK4, UQCRC2, UQCRFS1, USH1G, USO1, USP1, USP20, USP24, USP45, USP53, UST, UTP18, UTP6, VAMP3, VANGL1, VAT1, VCF1, VDAC1, VDAC3, VEZF1, VPS37D, WBP1, WDR31, WFDC10B, WNT10B, WNT5A, XPNPEP3, XPO7, XRCC6, YAE1, YBX1, YEATS4, YJEFN3, ZBTB38, ZBTB48, ZDHHC1, ZDHHC11, ZFR2, ZFYVE16, ZFYVE27, ZMPSTE24, ZNF132, ZNF180, ZNF214, ZNF283, ZNF346, ZNF358, ZNF385A, ZNF385C, ZNF467, ZNF552, ZNF587B, ZNF607, ZNF644, ZNF649, ZNF684, ZNF692, ZNF852, ZNF862, ZNHIT3, ZSCAN5A, ZSWIM8, ZW10, ZYG11B

Column: 41467_2025_60958_MOESM4_ESM.xlsx-Figure_S4j-Unnamed_1; 41467_2025_60958_MOESM4_ESM.xlsx-Figure_S4j-Unnamed_9; 41467_2025_60958_MOESM4_ESM.xlsx-Figure_S4j-Unnamed_17
Genes (15): BHLHE22, HOXB4, HOXC4, HOXD4, IKZF2, KLF1, KLF4, NFATC3, RBPJ, SOX10, SOX8, SOX9, SP1, SP5, ZNF263
